Paper: PMC11660540
Source: Rummagene, which extracts columns of genes from supplementary tables. Genes are given as human symbols even where the study used another organism, and not in the table's order.

Column: GLIA-73-159-s003.xlsx-IFNg_vs_control-IFNg_vs_control
Genes (118): FCRL6, TAP1, IPPK, ENOSF1, AP1AR, SPDYE1, TSPAN3, PGM3, TYMS, SYT15, TRPM3, PRUNE2, FAM20A, ATP5F1A, DCBLD1, ELK3, TBC1D17, CCNYL1, LCORL, AVIL, LRRC75A, HBP1, DOP1A, NCAPH2, CEP250, GLT8D1, EMC9, CIITA, DLEU7, STAB1, TMEM132A, GP1BA, KRT8, H2BC18, VAT1, NAT8, TASOR2, TMEM50B, CORIN, IL24, HPS4, SNF8, LRRTM2, C1QL3, DNAJC24, MAK, EPB41L4A, GLS, SLC16A4, MARCHF3, TKFC, ELL3, COX11, PSIP1, MAP3K3, CHAD, PARP9, RFPL1, PARP14, CACFD1, CMTM6, ZNF469, OPN3, NELFCD, MED12L, DEXI, SRGAP2, NT5DC2, TSPAN18, TNRC6C, DIS3L, FANCL, SH3BP5, SUN2, CCDC152, GJD3, SERHL2, ACTA2, USP42, NAP1L1, ITPRIPL2, TOM1L1, PPP1R12B, TMEM181, GPR39, MXD3, CNNM3, TIMMDC1, DCUN1D1, PBRM1, SPP1, DHRS1, PIP4K2B, PLAT, ANXA9, LANCL2, PLTP, NME7, TIAM2, EPB41L5, HSPB7, PIK3IP1, IFNK, RBBP4, CAST, ANGPTL6, TLDC2, CYREN, PRR29, THAP12, KMT2B, PSMB8, DNAJB13, ZNF276, MGAT3, PCDH12, PGA3, FBXW8

Column: GLIA-73-159-s003.xlsx-aSyn_PFFs_IFNg_vs_control-aSyn_PFFs_IFNg_vs_control
Genes (190): ASF1A, NT5DC2, FHIP2B, TNRC6B, TYMS, SLAMF8, TAP1, H2BC18, CCP110, PCSK7, CD74, CXCL9, PRKRA, PBRM1, ZNF232, VAPA, CEP250, KPNB1, IL7, DTX4, HSPB7, HPS3, DMXL2, STAB1, MED12L, PGM3, SYT15, PPP1R12B, LRRK2, RMDN1, FAM149B1, MMP25, GBP5, PPP1R18, IRF1, PIGR, MARCHF3, SLC24A5, AGK, GNS, SMTNL1, TMEM181, THAP12, COL10A1, DOCK8, MBP, AVIL, OMD, CHRNG, CCDC152, SUN2, GPX3, CENPU, NSD1, ITGB8, LRRN2, TAP2, MXD3, LSM4, BEST1, FCRL6, TCOF1, GJD3, SLC51A, TKFC, NELFCD, TRPM3, CLMN, ZBTB46, PSME2, EMC9, DEXI, FAM20A, MED1, SLC8A1, IPPK, MTREX, NUP62, TBC1D17, JAK2, CLCC1, ZNF333, MMP9, NFIX, PSMB8, MED31, HLA-DPA1, OPN3, HLA-C, ASPN, POLG, OR2B11, CMTM6, ATP1B1, COPZ1, PCGF2, MRPS18C, AP1AR, CACFD1, PIK3IP1, CCNYL1, TRNT1, ACTA2, PRUNE2, C6orf120, SLC16A4, WDFY4, COX11, ITPRIPL2, LCORL, MRNIP, CCSAP, RUFY3, VAT1, IL24, FAM169A, MGAT4B, FEM1B, CYREN, CAST, MLX, HECTD4, TMSB10, TRIM22, PAQR4, HPS4, LIPM, WDR88, RBBP4, SMG6, GLT8D1, DCBLD1, ENOSF1, CERKL, CFLAR, OGN, SMARCAD1, C1QC, MGAT3, ACTB, PARP9, DEPP1, ELL3, WARS1, TOM1L1, DNAJB13, FANCL, PRKAR1A, KMT2B, DNAJC24, CAMKK2, GLS, CORIN, AKTIP, POGZ, HNRNPA3, MAP3K3, PARP14, SCAI, TMEM50B, NDUFB3, PCDH12, RNF213, LANCL2, FBXW8, LRRK1, RAB23, SNF8, CDC123, CD27, PLAT, DYNC1H1, ZEB2, CD68, TIMM22, TIMMDC1, VAMP1, TNRC6C, NCAPH2, KCNS1, EGFL8, CCNE2, NAT8, EPB41L5, HLA-DRA, NME7, TMEM132A, CAPZB, PIP4K2B, PRR29

Column: GLIA-73-159-s003.xlsx-aSyn_PFFs_IFNg_vs_aSyn_PFFs-aSyn_PFFs_IFNg_vs_aSyn_PFFs
Genes (88): HLA-B, LANCL2, MYOF, TRIM13, TMSB10, BAZ2B, COPZ1, SYT15, HLA-C, ENOSF1, PRKCA, CXCL9, THAP12, NPC1, FXYD6, CCDC152, MARCHF3, ACTA2, C12orf76, ITPRIPL2, CACFD1, DIPK1B, DEXI, LIPM, DNAJB13, GZF1, TBC1D17, CDC123, TIMMDC1, IRF1, AP1AR, PLAT, PIK3IP1, GBP5, CORIN, HLA-DRA, PLAAT4, NDUFB3, KCNS1, ELL3, ZFYVE16, VAMP1, PSMB8, GPX3, LRRK2, GPR107, NME7, LSM4, APOL3, STAB1, GLS, ZNF276, NT5DC2, SNRNP35, NCAPH2, EPB41L5, CYREN, NAT8, HSPB7, TAP1, PRR29, SMTNL1, VAT1, FCRL6, WARS1, TRPM3, IL7, MUC4, PGM3, SLA2, MAP4K4, LRRN2, APOL6, IFNGR1, FBXW8, PRUNE2, SNF8, BCAN, EMC9, MED1, CD74, CCNYL1, TMEM92, PARP9, HLA-DPA1, HPS4, MYH11, COX11
